Paper: PMC12877115
Gene lists read by software from the paper's tables and supplementary files (Rummagene). Names were converted to human gene symbols, whatever the organism studied; row order is not kept.

Column: 41467_2025_Article_68127.nxml-Table_1-Gene
Genes (17): CIMAP2, DERL3, EHMT2, EIF1B, KY, MAPK13, MED1, MYO9A, PPAN, PROX1, SIK2, STAB1, SV2A, TMEM87B, TRIM15, TUBA4A, TXN

Column: 41467_2025_Article_68127.nxml-Table_2-Gene
Genes (28): AAMP, ACTN4, ACY1, ARFGAP1, DAGLA, DDX11, EXOSC8, FBXL20, FLOT1, GSS, KCNMB4, MCRS1, MIER1, MPRIP, MRPL48, MZF1, NFATC2, NPL, PARP11, PPP2R1B, RICTOR, RIPOR3, SLC25A28, SRSF6, SSR1, STAB1, TMEM116, TRIM26

Column: 41467_2025_Article_68127.nxml-Table_3-Gene
Genes (17): AAGAB, BRAP, EVI5, GTF2A2, HEXA, LIPG, LST1, MTG2, PEX5, POU2AF1, RAD21, RNF114, RPL29, SCAMP2, SHLD1, TNS1, TRIM26

Column: 41467_2025_68127_MOESM3_ESM.xlsx-Supplementary_Data_2-Supplementary_Data_2_Associations_between_individual_TF_and_CRC_risk_derived_from_generalized_linear_mixed_models; 41467_2025_68127_MOESM6_ESM.xlsx-Figure_1-Figure_1B; 41467_2025_68127_MOESM6_ESM.xlsx-Figure_S1-Figure_S1A
Genes (69): ATF2, ATF3, CBX3, CDX2, CEBPB, CNOT3, CTCF, E2F3, E2F8, EGR1, ELF1, EP300, ETS2, ETV5, FOSL1, FOXA2, GATA6, GMEB2, HEXIM1, HNF4A, HOXA6, ICE1, IRF1, JUN, JUND, KLF5, KMT2B, MAX, MECP2, MED12, MYC, NFYA, NIPBL, NR1H2, NR1H3, OGT, PAF1, POLR2A, PPARG, PROX1, RAD21, RELA, REPIN1, REST, RFX1, RFX2, SIN3A, SMC1A, SMC3, SOX2, SOX9, SP1, SRF, TAF3, TCF4, TCF7L1, TCF7L2, TEAD4, TFAP4, TP53, USF1, VDR, YY1, ZBTB17, ZBTB33, ZBTB7B, ZFX, ZNF143, ZNF83

Column: 41467_2025_68127_MOESM3_ESM.xlsx-Supplementary_Data_3-Supplementary_Data_3_Associations_between_dual_TFs_and_CRC_risk_derived_from_generalized_linear_mixed_models; 41467_2025_68127_MOESM6_ESM.xlsx-Figure_1-Figure_1D
Genes (50): ATF2, ATF3, CBX3, CDX2, CEBPB, CNOT3, E2F3, E2F8, EGR1, ELF1, EP300, ETS2, ETV5, FOSL1, FOXA2, GATA6, HNF4A, HOXA6, ICE1, IRF1, JUN, JUND, KLF5, KMT2B, MAX, MED12, MYC, NIPBL, NR1H2, NR1H3, PAF1, POLR2A, PPARG, PROX1, RAD21, RELA, REPIN1, SIN3A, SMC3, SOX2, SOX9, SP1, SRF, TCF7L1, TCF7L2, TFAP4, USF1, VDR, YY1, ZBTB7B

Column: 41467_2025_68127_MOESM3_ESM.xlsx-Supplementary_Data_3-Unnamed_1; 41467_2025_68127_MOESM6_ESM.xlsx-Figure_1-Unnamed_4
Genes (50): ATF3, CBX3, CDX2, CEBPB, CNOT3, E2F3, E2F8, EGR1, ELF1, EP300, ETS2, ETV5, FOSL1, FOXA2, GATA6, HNF4A, HOXA6, ICE1, IRF1, JUN, JUND, KLF5, KMT2B, MAX, MED12, MYC, NIPBL, NR1H2, NR1H3, PAF1, POLR2A, PPARG, PROX1, RAD21, RELA, REPIN1, SIN3A, SMC3, SOX2, SOX9, SP1, SRF, TCF7L1, TCF7L2, TFAP4, USF1, VDR, YY1, ZBTB7B, ZNF83

Column: 41467_2025_68127_MOESM3_ESM.xlsx-Supplementary_Data_5-Supplementary_Data_5_Multi-ancestry_meta-analyses_uncover_significant_associations_between_gene_expression_and_CRC_risk
Genes (111): A1CF, ABCF1, ABHD11, ALDH2, ARHGAP20, ARPC2, ARPC5, ASIC1, ATF1, BCL11B, BMP2, BMP5, BOC, BORA, CAPN12, CCHCR1, CCND2, CDH1, CDKN1A, CHMP2A, CIMAP2, CLDN4, CNTN2, COX14, CSRNP1, DACT1, DDR1, DDX39B, DERL3, DIP2B, EHMT2, EIF1B, ENTPD7, ERBB2, FADS1, FBXL20, FDX1, FHL3, HLA-DRB5, HLA-E, IRS2, KCNE3, KY, LAMC1, LAMC2, LEMD3, LIMA1, LMOD1, LRP1, LSS, MAMSTR, MAPK13, MED1, METRNL, METTL27, MYC, MYO9A, NID2, NOTCH4, NXN, PARD6B, PCNT, PEDS1, PGAP3, PKM, PLCD4, PNKD, POLD3, POU2AF1, POU2AF2, POU2AF3, POU5F1B, PPAN, PPP1R21, PRICKLE2, PROX1, RBBP8NL, RHPN2, RTRAF, SCUBE1, SENP8, SF3A3, SFMBT1, SIK2, SMAD6, SMAD9, SMARCD1, SOX9, STAB1, STARD3, STIMATE, SV2A, TBX3, TET2, TFEB, TMBIM1, TMEM238L, TMEM258, TMEM87B, TNFRSF6B, TRIM15, TRIM28, TRIM4, TRPC4AP, TRPC6, TRPS1, TUBA4A, TXN, ZFP90, ZGPAT, ZNRF3

Column: 41467_2025_68127_MOESM3_ESM.xlsx-Supplementary_Data_6-Supplementary_Data_6_Conditional_analysis_for_previously_reported_susceptibility_genes_for_CRC_risk_identified_by_our_TWAS_models
Genes (86): A1CF, ABCF1, ABHD11, ALDH2, ARHGAP20, ARPC2, ARPC5, ATF1, BCL11B, BMP2, BMP5, BOC, BORA, CAPN12, CCHCR1, CCND2, CDH1, CDKN1A, CHMP2A, CLDN4, CNTN2, COX14, CSRNP1, DACT1, DDX39B, DIP2B, ENTPD7, ERBB2, FADS1, FDX1, FHL3, HLA-DRB5, IRS2, KCNE3, LAMC1, LAMC2, LEMD3, LIMA1, LMOD1, LRP1, LSS, MAMSTR, METRNL, METTL27, MYC, NID2, NOTCH4, NXN, PARD6B, PCNT, PEDS1, PGAP3, PNKD, POLD3, POU2AF2, POU2AF3, POU5F1B, PPP1R21, PRICKLE2, RBBP8NL, RHPN2, RTRAF, SCUBE1, SENP8, SF3A3, SFMBT1, SMAD6, SMAD9, SMARCD1, SOX9, STARD3, STIMATE, TBX3, TET2, TFEB, TMBIM1, TMEM238L, TMEM258, TNFRSF6B, TRIM28, TRIM4, TRPC4AP, TRPC6, TRPS1, ZFP90, ZNRF3

Column: 41467_2025_68127_MOESM3_ESM.xlsx-Supplementary_Data_8-Unnamed_1
Genes (82): AAMP, ABHD11, ACTN4, ACY1, ANKRD27, ARFGAP1, ARPC2, ARPC5, ARRB1, ASAH2, ASAH2B, ATF1, B3GNT8, BAG6, BOC, CCHCR1, CEP89, CERS5, CHRDL2, COX14, COX15, DAGLA, DDX11, DNAH1, EGFL8, EXOSC8, FBXL20, FLOT1, GPATCH1, GSS, HLA-DQA1, HLA-DQB1, HLA-DRB1, HLA-DRB5, KCNMB4, KLF5, LAMA5, LAMC2, LPCAT1, MCRS1, METRNL, MICA, MIER1, MPRIP, MRPL48, MZF1, NFATC2, NHEJ1, NPL, PAAF1, PARP11, PCNT, PGAP3, POLD3, POU2AF3, PPP2R1B, PTGES3, RICTOR, RIPOR3, RTEL1, SF3A3, SFMBT1, SIRAL2, SKIC2, SLC25A28, SLC9A8, SMAD9, SPATS2, SRSF6, SSR1, STAB1, STARD3, STAT6, TCF19, TMBIM1, TMEM116, TNXB, TRIM26, TRIM4, TWF2, VARS2, ZNFX1

Column: 41467_2025_68127_MOESM3_ESM.xlsx-Supplementary_Data_10-Unnamed_1
Genes (32): AAGAB, ARPC5, BRAP, COA4, COX14, DDR1, DIP2B, EVI5, GPANK1, GTF2A2, HEXA, IGFBP3, LAMC1, LIPG, LST1, METRNL, MTG2, NEIL1, PEDS1, PEX5, PHLDB2, POU2AF1, POU2AF3, PRR3, RAD21, RNF114, RPL29, SCAMP2, SHLD1, STAT6, TNS1, TRIM26

Column: 41467_2025_68127_MOESM3_ESM.xlsx-Supplementary_Data_14-Supplementary_Data_14_A_list_of_drugs_approved_or_under_clinical_trials_for_CRC_treatment; 41467_2025_68127_MOESM6_ESM.xlsx-Figure_3-Figure_3
Genes (9): ALDH2, DDR1, EHMT2, ERBB2, MAPK13, MYC, PARP11, PKM, SIK2

Column: 41467_2025_68127_MOESM3_ESM.xlsx-Supplementary_Data_15-Unnamed_1
Genes (26): ALDH2, CDH1, CDKN1A, DAGLA, DDR1, EHMT2, ERBB2, FDX1, FLOT1, HEXA, HLA-DRB1, IRS2, LAMC2, MAPK13, MYC, NEIL1, NOTCH4, PARP11, PKM, POLD3, SIK2, SV2A, TET2, TRPC6, TUBA4A, TXN

Column: 41467_2025_68127_MOESM3_ESM.xlsx-Supplementary_Data_16-Unnamed_1
Genes (40): ACY1, ALDH2, ARPC2, ARPC5, ASIC1, ATF1, BMP2, CDKN1A, DAGLA, DDR1, DDX39B, EHMT2, ERBB2, FADS1, FLOT1, GSS, HLA-DRB1, HLA-DRB5, IGFBP3, KCNE3, KCNMB4, LAMA5, LAMC1, LIPG, LRP1, LSS, MAPK13, MED1, MYC, NEIL1, PKM, POLD3, PTGES3, SF3A3, SIK2, SRSF6, SV2A, TET2, TUBA4A, TXN

Column: 41467_2025_68127_MOESM3_ESM.xlsx-Supplementary_Data_18-Supplementary_Data_18_Enrichment_analysis_of_222_CRC_risk_genes_as_TF_targets
Genes (186): ABL1, ADAR, ADARB1, ADNP, AIRE, AR, ARX, ASXL1, BACH1, BATF, BCL6, BNC2, BPTF, CCND1, CEBPD, CIITA, CREB1, CREM, CTCF, CTNNB1, CUX1, DCP1A, DDIT3, DLX4, DLX5, DMRTA2, DNMT1, DNMT3A, DOT1L, E2F1, EGR3, EHF, ELF4, ELK1, EMX2, EOMES, ERG, ESR1, ESR2, ETS1, ETV2, ETV4, EZH2, FLI1, FOXA1, FOXD3, FOXD4L6, FOXI1, FOXM1, FOXO1, FOXP3, FOXQ1, GATA1, GATA2, GATA3, GATA4, GATA5, GLI1, HDAC1, HDAC2, HDAC3, HDAC7, HEY1, HIF1A, HNF1A, HOXA11, HOXA7, HOXB4, HOXC13, HSF1, IKZF1, ILF3, INSM1, IRF3, IRF9, IRX6, KDM2B, KLF1, KLF4, KLF6, KLF9, KMT2A, LEF1, LHX1, MAF, MBD3, MECOM, MEIS1, MSGN1, MTA1, MYB, MYCN, MYRF, NANOG, NCOA3, NELFA, NFE2L2, NFIA, NFIC, NFKB1, NFYA, NOTCH1, NR3C1, NR3C2, NR4A2, NR5A2, NRL, NUCKS1, OVOL1, OVOL2, PARP1, PBRM1, PBX3, PGR, PHF20, PITX2, POU1F1, POU2AF1, POU5F1, PPARA, PPARD, PRDM14, PRDM16, PRRX1, RARA, RB1, RBM10, RBPJ, REST, RFX5, RFXANK, RFXAP, RUNX1, RUNX2, RUNX3, RXRA, SETDB1, SIRT1, SMAD1, SMAD2, SMAD3, SMAD4, SMAD5, SMAD7, SMARCA4, SMC1A, SON, SOX4, SP3, SPI1, SREBF1, STAT1, STAT3, SUZ12, TAL1, TBP, TBX20, TCF21, TCF3, TCF4, TCF7, TET2, TFAP2A, TFAP2C, TFEB, THRA, TOX4, TP53, TP63, TSHZ3, TWIST1, U2AF1, WT1, XPA, YBX1, ZBTB48, ZBTB7A, ZEB1, ZEB2, ZFX, ZMAT4, ZNF142, ZNF207, ZNF217, ZNF253, ZNF581

Column: 41467_2025_68127_MOESM3_ESM.xlsx-Supplementary_Data_19-Supplementary_Data_19_A_list_of_lead_variants_in_prediction_models_and_their_associated_TFs_and_affected_genes
Genes (192): A1CF, AAGAB, AAMP, ABCF1, ABHD11, ACTN4, ACY1, ALDH2, ANKRD27, ARFGAP1, ARHGAP20, ARPC2, ARPC5, ARRB1, ASAH2, ASAH2B, ASIC1, ATF1, B3GNT8, BAG6, BCL11B, BMP2, BMP5, BOC, BORA, BRAP, CAPN12, CCHCR1, CCND2, CDH1, CDKN1A, CEP89, CERS5, CHMP2A, CHRDL2, CIMAP2, CLDN4, CNTN2, COA4, COX14, COX15, CSRNP1, DACT1, DAGLA, DDR1, DDX11, DDX39B, DERL3, DIP2B, DNAH1, EGFL8, EHMT2, EIF1B, ENTPD7, ERBB2, EVI5, EXOSC8, FADS1, FBXL20, FDX1, FHL3, FLOT1, GPANK1, GPATCH1, GSS, GTF2A2, HEXA, HLA-DQA1, HLA-DQB1, HLA-DRB1, HLA-DRB5, HLA-E, IGFBP3, IRS2, KCNE3, KCNMB4, KLF5, KY, LAMA5, LAMC1, LAMC2, LEMD3, LIMA1, LIPG, LMOD1, LPCAT1, LRP1, LSS, LST1, MAMSTR, MAPK13, MCRS1, MED1, METRNL, METTL27, MICA, MIER1, MPRIP, MRPL48, MTG2, MYC, MYO9A, MZF1, NEIL1, NFATC2, NHEJ1, NID2, NOTCH4, NPL, NXN, PAAF1, PARD6B, PARP11, PCNT, PEDS1, PEX5, PGAP3, PHLDB2, PKM, PLCD4, PNKD, POLD3, POU2AF1, POU2AF2, POU2AF3, POU5F1B, PPAN, PPP1R21, PPP2R1B, PRICKLE2, PROX1, PRR3, PTGES3, RAD21, RBBP8NL, RHPN2, RICTOR, RIPOR3, RNF114, RPL29, RTEL1, RTRAF, SCAMP2, SCUBE1, SENP8, SF3A3, SFMBT1, SHLD1, SIK2, SIRAL2, SKIC2, SLC25A28, SLC9A8, SMAD6, SMAD9, SMARCD1, SOX9, SPATS2, SRSF6, SSR1, STAB1, STARD3, STAT6, STIMATE, SV2A, TBX3, TCF19, TET2, TFEB, TMBIM1, TMEM116, TMEM238L, TMEM258, TMEM87B, TNFRSF6B, TNS1, TNXB, TRIM15, TRIM26, TRIM28, TRIM4, TRPC4AP, TRPC6, TRPS1, TUBA4A, TWF2, TXN, VARS2, ZFP90, ZGPAT, ZNFX1, ZNRF3

Column: 41467_2025_68127_MOESM3_ESM.xlsx-Supplementary_Data_19-Unnamed_3
Genes (52): ATF2, ATF3, CBX3, CDX2, CEBPB, CNOT3, E2F3, E2F8, EGR1, ELF1, EP300, ETS2, ETV5, FOSL1, FOXA2, GATA6, HNF4A, HOXA6, ICE1, IRF1, JUN, JUND, KLF5, KMT2B, MAX, MED12, MYC, NIPBL, NR1H2, NR1H3, PAF1, POLR2A, PPARG, PROX1, RAD21, RELA, REPIN1, SIN3A, SMC3, SOX2, SOX9, SP1, SRF, TCF7L1, TCF7L2, TF, TFAP4, USF1, VDR, YY1, ZBTB7B, ZNF83

Column: 41467_2025_68127_MOESM3_ESM.xlsx-Supplementary_Data_20-Supplementary_Data_20_A_list_of_21_genes_exhibits_significant_effects_on_proliferation_of_colorectal_adenocarcinoma_cells
Genes (21): AAMP, ABCF1, BORA, CHMP2A, DDX11, DDX39B, EXOSC8, GTF2A2, KLF5, MCRS1, MED1, MYC, PKM, POLD3, PPAN, RAD21, SF3A3, SRSF6, TMEM258, TXN, VARS2

Column: 41467_2025_68127_MOESM6_ESM.xlsx-Figure_2-Figure_2A
Genes (109): A1CF, ABCF1, ABHD11, ALDH2, ARHGAP20, ARPC2, ARPC5, ASIC1, ATF1, BCL11B, BMP2, BMP5, BOC, BORA, CAPN12, CCHCR1, CCND2, CDH1, CDKN1A, CHMP2A, CIMAP2, CLDN4, CNTN2, COX14, CSRNP1, DACT1, DDR1, DDX39B, DERL3, DIP2B, EHMT2, EIF1B, ENTPD7, ERBB2, FADS1, FBXL20, FDX1, FHL3, HLA-DRB5, HLA-E, IRS2, KCNE3, KY, LAMC1, LAMC2, LEMD3, LIMA1, LMOD1, LRP1, LSS, MAMSTR, MAPK13, MED1, METRNL, METTL27, MYC, MYO9A, NID2, NOTCH4, NXN, PARD6B, PEDS1, PGAP3, PKM, PLCD4, PNKD, POLD3, POU2AF1, POU2AF2, POU2AF3, POU5F1B, PPAN, PPP1R21, PRICKLE2, PROX1, RBBP8NL, RHPN2, RTRAF, SCUBE1, SF3A3, SFMBT1, SIK2, SMAD6, SMAD9, SMARCD1, SOX9, STAB1, STARD3, STIMATE, SV2A, TBX3, TET2, TFEB, TMBIM1, TMEM238L, TMEM258, TMEM87B, TNFRSF6B, TRIM15, TRIM28, TRIM4, TRPC4AP, TRPC6, TRPS1, TUBA4A, TXN, ZFP90, ZGPAT, ZNRF3

Column: 41467_2025_68127_MOESM6_ESM.xlsx-Figure_2-Figure_2B
Genes (79): AAMP, ABHD11, ACTN4, ACY1, ANKRD27, ARFGAP1, ARPC2, ARPC5, ARRB1, ASAH2, ASAH2B, ATF1, B3GNT8, BAG6, BOC, CCHCR1, CERS5, CHRDL2, COX14, COX15, DAGLA, DDX11, DNAH1, EGFL8, EXOSC8, FBXL20, FLOT1, GPATCH1, GSS, HLA-DQA1, HLA-DQB1, HLA-DRB1, HLA-DRB5, KCNMB4, KLF5, LAMA5, LAMC2, LPCAT1, MCRS1, METRNL, MICA, MIER1, MPRIP, MRPL48, MZF1, NFATC2, NHEJ1, NPL, PAAF1, PCNT, PGAP3, POU2AF3, PPP2R1B, PTGES3, RICTOR, RIPOR3, RTEL1, SF3A3, SFMBT1, SIRAL2, SKIC2, SLC25A28, SLC9A8, SMAD9, SPATS2, SRSF6, SSR1, STAB1, STARD3, STAT6, TCF19, TMBIM1, TMEM116, TNXB, TRIM26, TRIM4, TWF2, VARS2, ZNFX1

Column: 41467_2025_68127_MOESM6_ESM.xlsx-Figure_2-Figure_2C
Genes (28): AAGAB, BRAP, COX14, DDR1, DIP2B, EVI5, GPANK1, GTF2A2, HEXA, IGFBP3, LAMC1, LIPG, LST1, METRNL, MTG2, PEDS1, PEX5, POU2AF1, POU2AF3, PRR3, RAD21, RNF114, RPL29, SCAMP2, SHLD1, STAT6, TNS1, TRIM26
